Paper: PMC6394308
Source: Rummagene, which extracts columns of genes from supplementary tables. Genes are given as human symbols even where the study used another organism, and not in the table's order.

Column: tacs-23-1512522.nxml--Gene_Symbol
Caption: addition, we classified the transcription direction of the lncRNA and the overlapped gene (Table **2**)  LncRNAs information with overlapped genesTUFT1DTNASPIRE1MCF2L2POC1BMKL1COQ2PALM2PPM1DRANBP17MTMR8
Genes (11): COQ2, DTNA, MCF2L2, MRTFA, MTMR8, PALM2AKAP2, POC1B, PPM1D, RANBP17, SPIRE1, TUFT1

Column: TACS_A_1512522_SM1937.docx-0-nearby_gene
Caption: Supplemental_file.docx
Genes (5): COQ2, MCF2L2, PALM2AKAP2, POC1B, TUFT1
